Gene lists read by software from the paper's tables and supplementary files (Rummagene). Names were converted to human gene symbols, whatever the organism studied; row order is not kept.

Genes (7): CCL28, CD274, CD47, GAL3ST1, KITLG, VEGFA, VSIR
Column: 13045_2022_Article_1292.nxml--Targets_effectors
Caption: above studies clearly show that hypoxia activates multiple pathways and downstream target genes through HIF**1**  HIF signal pathways in tumor immune escapeCD47VEGFPD-L1VSIRMICsCCL28IL-23miR224GAL3ST1SCF

Paper: PMC9166526
